Paper: PMC10626551
Gene lists read by software from the paper's tables and supplementary files (Rummagene). Names were converted to human gene symbols, whatever the organism studied; row order is not kept.

Column: fimmu-14-1227833.nxml--TLR
Caption: adjuvants of cancer vaccines by enhancing the Th1 or Th2-mediated immune response (146). In **Table 2**  Clinical Trials that are testing TLR agonists as adjuvants of cancer vaccinesTLR2TLR3TLR4TLR8TLR7/8TLR9
Genes (10): TLR1, TLR10, TLR2, TLR3, TLR4, TLR5, TLR6, TLR7, TLR8, TLR9

Column: fimmu-14-1227833.nxml--Target
Genes (5): TLR2, TLR3, TLR4, TLR8, TLR9
